Source: Rummagene, which extracts columns of genes from supplementary tables. Genes are given as human symbols even where the study used another organism, and not in the table's order.

Genes (22): CD14 CHGB CHRDL1 CXCL12 DLK2 EFEMP1 EGFR GDF15 GHR GLTPD2 IGFBP2 ITIH3 LCN2 LEP LMAN2 MMP12 NDST1 NPS RET RSPO1 SPON1 WFDC2
Column: zjad011.nxml-Table_2-Unnamed_0; Suppl_Tables_zjad011.xlsx-Table_S3-Unnamed_4; Suppl_Tables_zjad011.xlsx-Table_S7-Unnamed_1

Genes (13): CD14 CHGB DLK2 EFEMP1 EGFR GDF15 ITIH3 MMP12 NDST1 NPS RET RSPO1 WFDC2
Column: Suppl_Tables_zjad011.xlsx-Table_S2-Unnamed_3; Suppl_Tables_zjad011.xlsx-Table_S4-Unnamed_3; Suppl_Tables_zjad011.xlsx-Table_S5-Unnamed_3

Genes (23): CD14 CHGB CHRDL1 CXCL12 DLK2 EFEMP1 EGFR GDF15 GHR GLTPD2 IGFBP2 ITIH3 KLK3 LCN2 LEP LMAN2 MMP12 NDST1 NPS RET RSPO1 SPON1 WFDC2
Column: Suppl_Tables_zjad011.xlsx-Table_S2-Unnamed_4; Suppl_Tables_zjad011.xlsx-Table_S4-Unnamed_4; Suppl_Tables_zjad011.xlsx-Table_S5-Unnamed_4

Genes (5): A2M C7 CD14 CHL1 FCGBP
Column: Suppl_Tables_zjad011.xlsx-Table_S6-Unnamed_3

Genes (147): ADAMTS13 ADIPOQ AFM AGRN ALDOB ALDOC ANG APOA4 APOF ATF6 ATG7 AZGP1 B2M BAGE3 C1QTNF1 C1QTNF3 C1QTNF5 C1RL C3 C5 C9 CA6 CAPG CD14 CD248 CDCP1 CDH3 CDON CES1 CFP CHGB CHL1 CHRDL1 CILP2 CLEC3B CNDP1 CNTN1 COL18A1 CPLX2 CRISPLD2 CSRP3 CST3 CTSV CTSZ CXCL12 DCUN1D1 DEFA5 DEFB1 DLK2 EFEMP1 EGFR ENPP5 EPHA2 F2 FAM3B FAP FBLN5 FGF9 FSHB GDF15 GHR GIP GLIPR2 GLTPD2 GM2A GPC3 GPD1 HAVCR1 HDHD3 HPGDS IGFBP2 IGFLR1 IL15RA IL18BP IL19 IL1R2 IL4R ILF3 INHBC ITIH3 KIR2DS2 KLKB1 KNG1 LCN2 LEP LMAN2 LRIG3 LYZ MAT2B MMP12 MMP9 MYL6B NDST1 NFKB1 NPS OMG PAPPA PARVA PI3 PLAUR PMEL PPY PROC PTN RAB26 RBL2 REG1A REG3A REG4 RET RLN3 RNASE2 RNASE4 RNASET2 RPS27A RSPO1 S100A12 SAA4 SAXO6 SCARF1 SCGB3A1 SECTM1 SERPINA1 SERPINA4 SFRP4 SHBG SLAMF1 SMCO2 SMOC1 SOD2 SPON1 ST8SIA6 SUMF1 SVEP1 TAGLN TCN1 TFPI2 TGM3 TNFRSF1A TNFRSF1B TNFSF13B TREM1 TWSG1 UGT1A1 VEGFD WFDC1 WFDC2
Column: Suppl_Tables_zjad011.xlsx-Table_S8-Unnamed_7

Genes (21): CD14 CHGB CHRDL1 CXCL12 DLK2 EFEMP1 EGFR GDF15 GHR GLTPD2 IGFBP2 ITIH3 LCN2 LMAN2 MMP12 NDST1 RET RSPO1 SERPINA3 SPON1 WFDC2
Column: Suppl_Tables_zjad011.xlsx-Table_S9-Unnamed_1

Paper: PMC11070286
